Paper: PMC4194463
Source: Rummagene, which extracts columns of genes from supplementary tables. Genes are given as human symbols even where the study used another organism, and not in the table's order.

Column: 1868-7083-6-19-S1.xls-r2014_log2_top1kup_qnm_tall_av-TargetID
Caption: performed on genome-wide gene expression data and focused on the cohort of the top **1**  Additional file 1: Table S1Excel file of gene expression by microarray analysis  Click here for file
Genes (741): ADA2 MT1A FLOT1 HELZ2 CXCL10 FCRLA MX2 GNG11 LAIR2 TACSTD2 PTP4A3 CHURC1 NFE2L3 HLA-G PDGFRL BCL2L1 GPT2 LTC4S RTP4 ADORA3 IL7R RHOH AZI2 CCNA1 LGALS1 C3AR1 GDF15 IL18R1 CHODL MTMR11 CCL5 TRAK2 IL23A PARP10 SEMA4C GNA15 KLRC3 TNFRSF4 IFI6 MRPL52 LGALS9 SLC7A11 ATF3 ASB2 NFKBIZ FURIN SLC25A51 CCL3 IRF2BP2 IFIT5 LY96 APOC2 IER3 JAG1 MT1X WAS G0S2 CPXM1 CD74 CSTA PPIC SLC3A2 CD37 SMAD7 COL7A1 HNMT GJA1 OAS2 H1-0 TRIB3 SLC39A3 B2M PCMTD1 PTGER4 CATSPER1 ERV3-1 ASMTL F3 CLSTN1 BCAT1 TCEAL3 FTH1 OCIAD1 TCF4 MT1H LAP3 FBXO6 ADAMTS1 PILRA MAFB ATP9A HIPK2 TRIM25 TIMP1 ERRFI1 CDKN2B IFI16 IFIT3 ISG20 CTSL P2RX1 GALM CRISPLD2 CCL1 INHBE ZNF69 NHERF1 PARP9 TWIST1 XAF1 MOAP1 ABTB1 EPSTI1 BST2 CTSB HSD17B7 TSPAN32 ZNF486 CFLAR CPQ STAT2 DUSP6 TAP2 DDIT4 PNMA5 ABHD17C RAP1GAP CEBPE RBKS ALOX5 PRG2 PPP1R15A OMA1 SPOCK1 GAGE12J ARHGAP25 SGK1 GAGE12G ART3 RHBDD2 PDIA5 TPST2 PROS1 NECAB2 GAGE12B H2BC5 AMY1B GAGE5 CITED2 TAC4 CYB5R2 CDK5RAP2 ADO NAV3 IFI44L ADARB1 UCN2 SAMSN1 CYP26B1 LAT2 UPB1 SERTAD2 TTC38 ARL6IP5 SQSTM1 CEMIP SMAD3 CYCS RFXANK SP110 MT2A TGIF1 MST1 PLD1 CCL8 SLC67A1 CAT S100P TPP1 CD79B IRX5 TP53I3 VLDLR GPSM3 FCRLB BIN1 PRKCB RETREG1 GGACT MAP3K1 RAB27A NPC2 EVI2B H2AC19 STAT1 POGLUT1 HERC6 H2AC6 RGS2 LMO2 EEF1E1 PLAAT4 ANXA8 CCDC136 IL1B KIR2DL3 HSPA5 TNC FGD3 LGALS3BP HYDIN CCND1 HEBP2 CXCL8 TRIM13 ARL16 YPEL5 GAGE12F POLR1F EVL PCDH20 SLC25A24 PLXND1 CDKN1A BATF2 RAB7B NDFIP2 TRIM22 MLKL LAMB3 GPR18 UBASH3B GPRC5C SOWAHC PELI2 CDKN2A MUC1 GABARAPL1 ADAR PLIN2 DNASE2 COX20 RIGI POLR3GL ACRBP APBB3 CASP7 CD44 KIR2DL4 PNKD ZYX CYTH4 KDM5B TSPAN9 WIPF1 TRAF3IP3 BMP2 TRIM9 DUSP19 TARP PHGDH ZMIZ1 UPP1 FEZ1 ITM2C CAMP KLRC2 SIL1 GYPC HLA-DMA SLA IL32 RASAL3 GCNA SEZ6L2 RAB37 PRR16 GLIPR2 TENT5C SAP18 GNS KCNJ2 SRBD1 NFE2 SHISA5 CD300C MYB KCNH6 FOXO4 OSTM1 APOC1 BABAM2 CCL7 COMMD6 NRG4 EBI3 FXYD5 MTHFD2L NPPC SIPA1L2 EVI2A IL4I1 PRL ADGRE1 AHI1 PLPP6 RABAC1 PIWIL4 HDC MRPL33 EIF2AK2 DYNLT1 HLA-B GAS7 RBM43 TMEM158 RAB33A DUSP10 IFI27 TNFRSF10B TNFAIP3 FOXN3 ADM2 EGR1 FGL1 CD86 ZNF394 OAF LSM8 DTX3L RANBP10 CD163 TCEA3 PLSCR1 AKR1C3 KIF25 DDX60 RTL3 FNDC3B CMTM3 MAP2K1 GAGE2A NOD2 PRRX2 CREB1 P2RX7 H2AC18 RXRA F2RL3 ARHGAP26 WT1 IGFBP7 SLC11A1 DCUN1D3 GAGE12C SLC20A1 H1-2 KIF1B TRIB2 CD55 LEPROTL1 SERPINB2 DOK3 TMEM154 CHKB LAMC1 ANKRD22 PTGS2 GRB10 RPS6KA5 MYD88 METRNL CD69 TP63 GOLIM4 DCN CST7 CHMP5 ICAM2 CAMK2B CDC42EP4 GALNT12 S100A13 H3-3B LRCH4 CCL20 NMUR1 RNF213 RCBTB2 AGTRAP VAT1 IFITM3 HAL JADE2 IRF7 HLA-A DHRS7 APOBEC3G SEMA3E ATP6V0E1 CMPK2 SPRY4 ANTXR2 FAIM BHLHE40 PREX1 CD1A FBXO32 RGS16 GATA2 SLC22A15 CELF2 TANK PTPRN2 INPP4B AKR1C4 VAV3 CD1C TNFSF10 PRNP GLDC LTB MRPS33 INPP5D PDE1C CSRNP1 AGT THBD CEBPG GAGE6 PSMB8 SLC2A6 EXT2 TNFSF13B SDSL ASGR1 SLC2A3 HERC5 SAT1 TSC22D3 CATSPER2 AGA NPAS1 LPAR5 CCL3L3 ANKRD28 H2BC21 TRIM56 IL18RAP GAGE2B SERPINA1 NDRG1 ACSL1 SUPT4H1 SIRPA COL15A1 ARHGEF3 DDX60L SMOX GAGE12H TENT5A PECAM1 CDKN1B ME1 H2BC12 SAMD9L TYROBP N4BP2L1 FCGR2B SLC44A2 LRP10 CLEC3B TCEA2 FGGY DMXL2 UBR4 PNPT1 TRIM44 ZMAT3 PIGU PABPC1L HFE RTN2 HLA-F GAGE4 CXCL1 LAT SMARCA2 ASS1 SLC15A3 CYTIP ERAP2 CD70 MX1 GADD45B CYB561D1 PARP12 CCL2 CAPG CIMAP1B SPN RSAD2 CETP CKM CAMSAP2 GAGE2E HOMER3 KYNU PMEL ARPP21 TOR1B SLC41A3 IFNAR1 EPM2AIP1 EDEM2 DBNDD1 SERPINE2 TCN1 DIAPH1 GRXCR1 CTTN P2RY8 ABCA9 CCPG1 MT1M OAS3 IFI30 PRF1 ATF5 S100A6 ID2 PPM1M NTRK1 CTSV TPM2 IL27RA IGF2R GAGE12E CKAP4 TYMP GPR68 RNASE1 SLC8B1 COX8C CEP70 EBF1 PCED1A TAP1 OSCAR FUCA1 MID1IP1 HBP1 WARS1 GMPR TGFBI AIRE HLA-E UBE2L3 CDC42EP3 GAGE12I APH1B BTG1 ATF4 KCNH2 PITPNC1 SERPINI1 PTAFR TRAF3IP2 TDO2 NCR3 LST1 TLR7 LRG1 RASA1 GRINA RENBP TXNIP IDS ANXA1 CA5B ST3GAL1 PPARG ITM2B ASNS IL18BP IRF9 AHNAK HLX FGR IRS1 NQO1 ADAM17 IGFBP3 MAGEB2 COL9A2 TRIM21 LY6E OASL IFIH1 LFNG CMTR1 TCEAL4 SAMD9 LYRM1 USP18 GSTK1 MMP1 CD82 ADGRE2 TMTC2 ZCCHC12 H2AJ TRANK1 NKG7 SERTAD1 ST8SIA4 FCGBP BCL6 CD63 TNFSF9 IFITM2 MLPH CDKN2C PID1 FBLN1 IL18 PDE4B ABCA10 CXXC5 STC2 GZMA DHX58 YPEL3 PARP14 PHLDA1 BANK1 ASGR2 BTG2 HEXB CD300LF SYT11 PHLDA2 GSE1 LY86 MANBA SLC45A3 CFAP74 FHL1 RNF24 GPR84 SCARB2 ZNF682 RHBDF1 CXCL2 FCER1G IFI27L2 HOXB5 SMYD3 QSOX1 LYPD6B ZNF512 SLC39A10 MDK IFI35 CREG1 ISG15 CASP4 VCAN ALKAL1 CES1 TYRP1 SOCS1 ALOX5AP HCST LPIN1 ACP2 TRAPPC9 AKR1C2 GLIS3 AMZ2 MFGE8 HSH2D CYP1A1 IFIT2 IFIT1 TIMP3 NCOA7 CHRNA5 AMY2A IL24 MPO MMP9 MGST1 UBE2L6 TREM1 TEAD2 TRIM5 ZNF549 CD163L1 OAS1 LILRA2 IFITM1 SNU13 APOBR RUNX3 IL17RA SASH3 STING1 CCL3L1 RAB9A IFI44 BIRC3 RIPOR2 GBP2 USP13 CYP4V2 GPR35 MYO5C ABCA1 RNASE3 TMEM140 GRIPAP1 NIPAL3 PSMB9 CELA1 SLC7A7 NFE2L1 OTOF PSAT1 TNIP1 EEIG2 PAM IGFBP5 EEF1A2 CASZ1 SDCBP N4BP2L2 PIP4K2A LMO4 GSTT1 ARL4A
